Paper: PMC8580259
Source: Rummagene, which extracts columns of genes from supplementary tables. Genes are given as human symbols even where the study used another organism, and not in the table's order.

Column: ppat.1010025.s007.docx-0-Unnamed_0
Caption: Statistical Analyses of Comparison Between Time Points of Mean Concentrations of Cytokines/Chemokines.(DOCX)  Click here for additional data file
Genes (19): IL6 IL7 CCL5 IL5 IL15 CRP IL10 SFTPD IL2 IL4 LCN2 CCL2 EGF IL17A VEGFA MBL2 CXCL10 IL3 IL13
